Paper: PMC9122264 (part 7 of 7)
Gene lists read by software from the paper's tables and supplementary files (Rummagene). Names were converted to human gene symbols, whatever the organism studied; row order is not kept.

Column: mmc3.xlsx-Fibroblasts-Gene_ID
Caption: we analyzed 109,584 cells, resolving 13 general cell types (Figures 2A, 2B, and S2A–S2G; **Table S2**)  Table S2. Canonical cell type enrichment gene list: 13 cell type clusters, related to Figure 2
Genes (1196): MAFF, RPL38, CD2, SPARC, TMSB10, RARRES2, CDC42SE2, ABLIM1, TGM2, HSP90B1, MFAP2, NOP58, HMGB1, NUP50, ECM2, OLFML1, CP, LYST, FNBP1, BCAS2, PXDN, SERPINH1, ZC3HAV1, S100A13, SLC25A25, DUSP5, RBM27, NR4A1, ABI3BP, ADGRE5, LY6E, OLFML3, PLEKHB2, TCEAL9, TXNL4A, RABGAP1L, SLC38A2, ACTR2, WAC, LXN, GNB1, CLIC1, PRDX1, FGFR1OP2, TOB2, CASP8, PREX1, EIF1, SATB1, CD302, MBNL1, TPM1, MFNG, BTG1, RBPJ, FEZ1, MCL1, ELL2, PTMA, COL6A1, HSPB1, EVA1B, PRKCH, DSTN, COL3A1, UGDH, MAT2B, EID1, TJP1, UBA52, TIMP1, RND3, TCEAL4, FAM107B, COL6A5, ITGAV, CDV3, RPL6, ZMAT2, SH3D19, BTG2, POLR2A, SLFN13, SERF2, PARP8, PTBP1, SYTL2, KLF6, SOS1, FBN1, RAD21, S100A4, CD38, COLEC11, IL2RG, GPCPD1, ATP5MF, UCP2, EIF5, DNAJB4, TNIK, ACIN1, LASP1, CHD1, MYH10, CPVL, WDR82, CCT8, ITGB1, ADAM10, EGR1, MT-CO3, MGP, SEMA4D, SAP18, CORO1A, NCF4, ELK4, EDEM1, MGST1, PPP2CA, RBM17, GNLY, GAS1, BATF, RARRES1, PLAC9, NACA2, FERMT2, IFITM1, MYC, NEXN, HDLBP, CPA3, THRAP3, CAMK4, ACTA2, DDX18, LNPEP, PMP22, NPC2, TAGAP, DSEL, EZR, ICOS, MIA2, RPS3A, RRBP1, SMAP2, SRSF6, PRDM1, UACA, ARHGDIA, ISG15, SERPING1, PTPN2, PBX1, RUNX3, SOCS3, SYTL3, GIMAP7, PCOLCE, ABCA8, NUCB2, ERAP2, GPBP1L1, RPL29, ANGPT1, EED, RHOC, LPIN1, NCF2, ALOX5AP, CALR, BCL2, NENF, RB1, LRP1, USP1, COL6A3, MRC2, MS4A1, RPL15, LOX, DNAJC1, FUOM, NR2F1, MYO1B, GPX7, MORF4L2, OSBPL11, IRF8, CLEC2D, ADGRA2, ZFP36L2, SLIT3, RPS15A, CNN3, RPS12, MSL3, SMC1A, RC3H1, HES1, PLXNC1, SFRP4, CXCR4, BAZ1A, MAF1, BGN, GPRIN3, FRMD4B, AP1S2, NCOA2, HNRNPA3, SP140L, IL7R, CHI3L1, PPP1R12A, HDAC1, STX12, BIRC3, AIG1, EWSR1, FKBP11, PPP2R5C, CD52, TFRC, COL5A2, PARVA, DDX3X, MAPK1, CD3G, SDC2, PLEK, H3-3B, CD3D, RAMP2, MAPKAPK2, FXYD5, LSP1, RNF145, ARL3, ANKRD13A, PAK2, RBM3, ERO1A, KCTD12, CD3E, TRAF1, PRF1, MDM2, CNN2, RASGRP1, NCF1, CDKN1B, PCSK5, MRPL51, ZNF800, ATP2A3, FKBP5, N4BP1, MT-ATP6, CAV2, ENAH, NOP56, SYF2, KIAA0040, RPL39, ID2, ITM2A, RPL37A, OGN, CNIH4, TOMM7, APOL6, DEK, TUBA1A, HCST, RPL19, LRRFIP1, TANK, PDE4D, CASP3, ISLR, RPS25, FOSL2, KDM2A, DOCK10, SMARCE1, OTULINL, NCOR1, CAB39, KDELR3, SMCHD1, SOD2, VGLL3, STK4, TPM3, TIPARP, RPL35, APOBEC3C, PLXDC2, PDIA6, HPGD, CTSK, TCAF1, TMEM45A, COL5A1, PTPN1, DOCK8, RAD23A, G3BP2, UBTF, HOPX, NUPR1, CSF1R, ARHGEF3, ARHGAP45, FRG1, CRLF3, SPTBN1, DDX6, LYZ, FILIP1L, LRRC8C, PRELP, GNG12, SCAMP2, PA2G4, PCNA, TAOK3, TNFSF10, IL6, ACP5, NSD1, ZNF267, ARL6IP1, PSMB10, NMI, FKBP7, SETD2, HNRNPA1, RPL41, PCBP1, RBFOX2, BIRC2, ADIRF, TNC, PTGER4, CCL11, IL10RB, RASSF5, HCFC1R1, PLPP1, LRRC15, INPP5D, PRKX, GIMAP8, PDGFRA, CD37, PRDX2, ISG20, SCGB3A2, DNAJB6, SLC39A4, GLT8D2, TMEM123, SP100, IGFBP2, RPL31, DDX39A, IQGAP1, CCDC80, AMD1, CRTAP, FUBP1, ROMO1, CTNNAL1, TMED3, SHISA5, WNK1, PALLD, DDR2, MAGED2, LAPTM5, CCDC50, ITGAL, RBM34, PUM2, PLOD2, NFIA, RYBP, MBNL3, OAT, CEBPZ, MT-ND4, IL1R1, SLPI, CDH11, SH2D2A, THBS1, TOB1, TPT1, SGCE, SERPINE1, DPT, DIAPH1, COTL1, FBXO34, EPC1, WLS, FTH1, EIF2A, ANKRD12, CPD, PTPRC, TSC22D3, PLTP, YES1, MEF2C, WAS, MAT2A, LARP7, SUPT16H, COL6A2, LTB, SNU13, GZMK, SNRPB2, CLIC2, CLDN1, DKK3, WIPF1, LIMD2, C1R, ARHGEF1, LIMCH1, TASOR, ARRB2, CTTN, EPB41L2, SOD3, RGS1, LUM, S100A6, COLEC12, M6PR, FNDC1, EMB, EVI2A, PAM, CYLD, TPP1, THBS2, CIB1, TSC22D1, HNRNPF, AFAP1, CALM1, P2RY10, GLIPR2, KDELR1, FAR1, CD28, HSPG2, LAMC1, ALDH1A3, ATF3, OAZ2, MED1, RPS6KB2, FBLN2, FABP4, HBS1L, ARHGAP30, NIBAN1, CWC22, LTBP1, OSBPL8, RPS11, LIMA1, SH3PXD2A, COPS9, SRSF7, IGFBP6, LST1, DCN, LAT, RPS27A, RHOBTB3, C7, LAMA4, EIF4B, CCL2, PAG1, FAM114A1, GTF2B, FKBP10, MTPN, SMNDC1, IRF1, RPS13, SPATA13, FAP, FKBP9, FNBP4, KANK2, RNF216, KRAS, LCP2, POLR2E, ANKRD44, HMGB2, GZMH, THUMPD1, FURIN, RORA, TRIM22, PDE4B, COL14A1, NFIB, ATP6AP1, CETN3, SKAP1, TWSG1, RAB27A, VCPIP1, ANTXR1, BMPR2, FRMD6, RPL9, EHD2, ELOB, C1S, TENT5C, COL1A1, TUT7, GZMB, RHOF, TAPBP, KLF4, BCL3, CDC42, HNRNPM, RRAS, C1QTNF1, PRRC2C, RPL10A, RAB11FIP1, HSPB8, USP16, STK10, KMT2C, ARHGAP15, RPA3, TUBA4A, PRKAR1A, PLP2, SYNCRIP, GNG2, MAN1A1, SERPINB6, KDELR2, BUB3, UBL5, TAP1, SRSF2, IRAG2, LRRC17, POSTN, XPC, MX2, SAT1, MORF4L1, COL16A1, BEX3, STK17B, BRD2, TBCC, PDGFRB, RAB13, CPE, CHRDL1, COL4A1, SPOCK2, TNFAIP6, MAGED1, SELENOS, ARHGDIB, CRIP2, CPXM1, PLEKHA2, DNAJB14, SFTPB, PARP14, ZNF331, SLIRP, TCIRG1, MXRA5, DDX21, PTP4A1, NIN, LTBP4, NACA, CD8A, ASPH, PHLDA1, RPS18, CLEC11A, DENND2D, COL1A2, UBE2J1, PIK3R1, TMEM86B, MARK2, GSN, HCK, RPL36AL, LSM14A, CA12, EVL, CXCL6, SLFN5, PPIG, CHMP2B, GSAP, CXCL10, RPL32, PDPN, SF3B2, DEDD2, CYTIP, MPEG1, PIK3CD, JCHAIN, LPXN, FAM13B, CHIT1, RPL27A, PROCR, RAPGEF6, DPYSL3, MFAP4, BPTF, U2AF1, ABRACL, SELPLG, AHR, HNRNPUL1, CCND2, NID1, OSM, CALD1, LAMB1, ADAMDEC1, OPTN, TXNIP, MAN2B1, ACAP2, VMO1, EVI2B, PTMS, MEGF6, PPIC, ETS1, AEBP1, NBL1, SP3, MOXD1, OAS2, CD86, ARHGEF6, RPS6, GPR65, PMAIP1, RBM8A, RHOA, BUD23, ANXA11, WDR1, CHCHD2, NSD3, USP47, AGPS, SCARA5, TIGIT, ARHGAP25, NR2F2, CXCL8, PPIB, RBM33, WASF2, ARL5B, ADAR, IGFLR1, ACTN1, TMEM154, FYB1, CALU, MYL9, RNPS1, USP34, SMAD7, PDLIM3, THY1, CD27, CD83, PRR13, ITK, FIP1L1, KMT2E, RPLP0, FLI1, DRAM1, ADAM12, FSCN1, DHX36, HEXIM1, RPL26, DENND1B, CLIC4, MSL2, NPM1, CD48, RSL24D1, PTGIS, BIN2, HSBP1, RPS17, CD53, ELF1, IGFBP7, MAPK6, SMC6, IL6ST, FGR, TIMP2, MAP1B, RNF213, RCN1, TNFRSF1B, CFD, IKZF1, ANP32B, DOCK2, LTBP2, GIMAP6, TAF7, ITGA1, GPX8, CAVIN1, SOX4, ZC3H7A, CCSER2, EP300, YWHAZ, MDK, CD8B, ADA, APP, TAP2, NKG7, MBP, SET, CTSD, CELF2, CAPZA1, RAB34, NR4A2, LAPTM4A, TIMP3, DSE, EMP3, GPX1, CTDSPL2, EML4, CD69, ITSN2, NUCLEOLIN, DNMT1, IGF1, RBMS3, RPL10, WBP2, PRSS57, SERPINE2, LAT2, KLRD1, GLIPR1, SAMHD1, EPSTI1, CEBPD, VPS4B, CD247, CYFIP2, CIRBP, PRKCB, TMPO, MIF, GPR183, CTSH, MAP2K3, SPARCL1, ETV3, BCL11B, IQGAP2, RCSD1, CKAP4, AHNAK, AFTPH, TRAF3IP3, TMEM59, IRF7, FSTL1, SLC7A2, CCND3, ANXA2, HNRNPA2B1, KDM5A, ROCK1, SEMA3C, FLRT2, TNFAIP8, MTIF2, GNA13, BICC1, TLR4, CRIP1, VIM, CFB, DUSP1, ZBTB1, RASGEF1B, EEF1G, ZCCHC24, ARHGAP29, SAMSN1, EIF1B, RPS6KA1, RPL14, ANXA5, CAVIN2, AKNA, MT-CO2, SLC38A1, XRN1, NONO, NR3C1, FHL1, RBL2, CYRIB, FCGR1A, RAB8B, SH3KBP1, SFTPD, SF1, OLFML2B, CHORDC1, ITGB7, APOBEC3H, TSPYL1, WFDC2, WASL, RPSA, APOE, CYTH1, LBR, CSRP1, FGF7, PBXIP1, SFTPC, AIM2, FUS, NRP1, DAB2, INHBA, MSRB3, CD63, RPL22L1, CXCL16, STOM, KCNA3, CAVIN3, RAB35, OSTF1, TNFAIP3, ZNF24, GRB2, FCMR, IL33, CCN2, TRA2A, SLC40A1, USP15, ITGA4, PFKFB3, MXRA8, EMILIN1, RESF1, ID3, UBE2K, UBD, MYLK, NOP53, FAM53C, TGFB1, TNFRSF14, TBK1, LMAN1, CTSB, GSTO1, SRSF5, TNS1, PPP1CC, TNFRSF12A, MAPRE1, TOP2B, G3BP1, P3H4, LYN, SEC61G, SLC2A3, SLC44A1, PIP4K2A, TFPI, IFI30, SERPINF1, RPL22, RPS26, PRPF38B, SCML4, CSRNP1, HTRA1, SERPINB9, ECM1, FBLN1, BCCIP, SYNGR2, CST7, GPX3, EFEMP2, RBM39, RBP1, IL16, BTN3A2, WASHC4, SNRK, MFGE8, MMP14, ILF3, ZNF184, CD84, NABP1, CCNI, COL12A1, SERPINA3, GSTM5, COL6A6, IRF9, ST3GAL1, IL2RB, ARPP19, TAGLN, SH2D1A, SUZ12, OSBPL1A, GAS6, EIF5A, USP36, APOBEC3G, PHF3, HNRNPDL, ARL4C, CSGALNACT2, FGFR1, FN1, CLU, PCBP2, DNTTIP2, KCNAB2, SETX, HERC1, CD4, SUN2, BCL2L11, SFRP2, STEAP1, TWF1, WWTR1, RASSF2, SON, ARID5A, PPP1CA, ITIH5, RPS20, ADAMTS1, YTHDC1, BNIP3, FCGR2B, S100A16, CUL1, MOB1A, ITGAX, CREM, BHLHE40, RPLP2, STX11, ATPSCKMT, DDIT4, FADS1, IL10RA, SYK, SPON2, FERMT3, ARID1A, CFH, IGFBP4, DOK2, FADS2, RPL37, GNG11, EMP1, CRISPLD2, RPL35A, PDLIM1, EIF4H, PDGFRL, GJA1, MMP2, SIK1, IVNS1ABP, ITCH, PIK3AP1, IFI27, ST8SIA4, PPP4R3A, CLEC2B, RAC2, SORL1, FBLIM1, REL, EPB41, RASA2, HNRNPR, SMARCA1, RPL21, ATP5IF1, GUCY1B1, CSTB, CCDC69, ITGB2, NEDD9, DDAH2, PLS3, SUPT5H, ETNK1, TAF15, VPS37B, CTSF, SH3BGRL3, CAPZB, RPS28, CRIM1, C3, STK17A, DDX60L, SUSD6, NCKAP1L, FABP5, AKAP13, HECA, EREG, SULF1, NRDC, CPZ, CNTRL, YWHAB, PLOD1, DDX46, JUN, PRPF6, RPL3, PTGFRN, PRDX4, GUCY1A1, PTGDS, FOS, DCP2, LAYN, CCN1, PHF11, MNDA, WAPL, PIEZO2, CFLAR, FOXN2, PKM, RAPGEF1, TERF2IP, IGFBP5, KLRB1, SCIMP, AFF1, CNST, SRSF3, HINT1, TOMM20, DHX9, EGLN3, CCL5, GEM, FLII, GPR171, CDC42SE1, HCLS1, DR1, PTK7, HNRNPC, TPM2, TBC1D10C, JOSD1, NR4A3, C1QB, TLE5, RPS4X, ATP2B4, CREG1, UBE2L6, ATP6AP2, VCAN, IRF2BP2, SASH3, TXNDC5, ARF6, PTP4A2, ANGPTL2, MX1, PTPN6, ATP5MK, CTHRC1, KAT6A, STK38, CNOT6L, PLPP3, DOCK11, MAOA, DPM3, RPS29, PRSS23, RIPOR2, EMILIN2, SLA, TMEM219, RPL28, CD6, HSPA8, YPEL5, CCDC82, ARF4, SP110, ACTB, GPSM3, USP3, DST, PTBP3, VASP, OSMR, SPON1, PFN1, STAG2, CXCL12, EFEMP1, PRRX1, CHD2, ALDH2, NPDC1, CHMP1B, CAV1, JPT1, PLPP5, RPS23, ENG, ZBTB38, SENP7, OSTM1, VCAM1, CD44, MYLIP, KMT2A, SLAMF7, P4HB, SLTM, IL4R, MMP23B, TRPV2, LCP1

Column: mmc3.xlsx-Type_1_pneumocytes-Gene_ID
Caption: we analyzed 109,584 cells, resolving 13 general cell types (Figures 2A, 2B, and S2A–S2G; **Table S2**)  Table S2. Canonical cell type enrichment gene list: 13 cell type clusters, related to Figure 2
Genes (1114): USP15, CDH1, RAC2, TRIP11, SBSPON, CTNND1, GAS6, SF1, ITM2C, CYTIP, WFS1, LAMC2, TCEAL4, ANKRD50, APBB2, GALNT18, EIF4B, HIGD2A, ITK, ZBED1, BAIAP2, PSMB5, ACKR3, FBXO34, GLIPR2, EMC2, RPS15A, YPEL3, PHKB, WLS, MPP7, PKDCC, RPL7, CLIC1, ERRFI1, SH3YL1, NIBAN2, RUNX3, AGRN, SEC61B, IRX2, PRELID1, DAAM2, NIN, KANK3, DOCK4, TMEM63B, CREM, TUFT1, SLC34A2, UCHL5, RPL21, EPB41L5, PDLIM2, YEATS2, RPL38, ARHGAP30, RPL3, B4GALT1, ITLN1, RPLP0, RPL37, TMED4, FER, IRF8, TENT5A, SMARCA4, DDT, F2RL1, PRDX2, PTPRF, PIP5K1B, OLR1, ATG3, RAP1A, COBL, RPL32, PPP1R12A, FRYL, ZFAND5, MRPL13, RASSF2, GRB2, FCGRT, CGN, UBA52, DSTN, CD86, LCP1, NTN4, ACAA2, FAXDC2, BAZ1A, TNFRSF12A, AIM2, RPS3, INSR, MYOF, EFHD2, SERINC5, FSTL1, TMEM259, PRKX, CD69, ATP6V1B1, SLC39A8, SREBF2, TMEM139, COL4A3, VEZT, VMO1, ARPC1B, ISOC1, SEMA5A, CLDN18, CMTM6, CORO1A, GASK1B, CTNNA1, TNFSF13B, P4HA2, HLTF, NKX2-1, DGCR2, SACM1L, RPS14, SERINC3, CARD16, S100A10, LST1, TJP2, SLC9A1, POP5, ISG20, TPM3, RAPGEF2, SFTPB, NEO1, FAM234A, IFIT1, AGR3, MCL1, PDLIM1, IFI16, AMD1, SATB1, MALL, MCRIP1, VAMP8, MT-ND4, EVI2A, SDC2, RPS27A, GIMAP6, PTPRM, DOCK8, FZD6, RAB11B, ECE1, ME1, NBEAL1, DNAJB4, GALNT5, SDC4, TMOD3, FARP1, MRPL19, STAMBP, MXI1, KRT8, EIF3K, PRKCH, VPS13A, GDI2, SLC44A1, TRAF3IP3, DOK4, NECTIN3, HIF1A, TPR, CD83, CAVIN1, GPR65, ADIRF, AQP5, LYST, NCF4, AHNAK, TMEM9B, RPS6, BTBD1, FDPS, WIPF1, EGLN3, CDK2, MYCBP2, IFT80, NRP2, TWSG1, GLIPR1, MTCH1, RPS21, TMT1A, SLC39A6, MAN2B1, VARS2, CLDN3, CD3G, RPS19, RPS11, PMAIP1, WFDC2, RTKN2, TOMM7, FOSB, ETS1, SHANK2, TGFBR3, SKA2, USP36, CXCR4, QSOX1, COL4A4, ICAM2, SRRM2, CTNNB1, GTF2B, HCFC1R1, PTPN14, DUSP22, ADRB2, CTTNBP2NL, S100A4, FABP5, SERPINB6, PTP4A1, YWHAB, SEC62, ZC3HAV1, EFEMP1, FGL2, S100A16, KRT7, FCER1G, SECISBP2L, PREX1, TUBB, RPS28, RPS7, PLCE1, SRSF7, SFXN3, SRGN, CGNL1, SLA, SEC11C, CLDN4, RND3, CLU, DENND3, CLIC3, CRIP2, KIF1C, NAV2, RPL13, TSPAN15, ANO6, CEMIP2, RNF128, CD8A, MYL6, MS4A1, FLRT3, UCP2, SAMSN1, GAB1, ADGRE5, GTF2I, BCL2A1, NCKAP1L, RPS29, IGFLR1, KDM4A, NIPAL3, GAPDH, MOCOS, ID1, PIAS1, ARHGEF26, FLVCR2, GPC1, SMARCA1, LAPTM5, GIMAP7, PRSS57, FLNB, IGFBP2, KLHDC2, CLASP1, CCL5, MRPL43, SPRYD7, PECAM1, RASA2, RAB11FIP1, SCNN1A, WWP1, TES, MAP1LC3B, RSL24D1, ABCA1, SETX, TEAD1, CRYBG3, LAP3, AP1S3, IKZF1, C5AR1, RESF1, CD81, ARHGEF18, ST3GAL1, WASF3, AIF1, OCLN, PPM1K, DDB1, KIAA1191, SPRED1, ARPC3, INPP5D, MT-ND2, ARF6, PDCD4, ITSN2, FMO2, HINT3, TFPI, HCK, SCAMP1, COL8A1, RPS12, NOP10, BCL9L, CSRP1, EIF4G1, CHD6, MYO5C, DUSP5, SLC35A3, TNS3, GBE1, ITGA4, LPIN2, AP1S2, BCL2L1, FCGR1A, YWHAZ, APC, MTHFD2, PXDC1, LMO7, RPL14, SLAMF7, SIPA1L1, TNFRSF1B, TMSB15B, PLAUR, PAIP1, ASAH1, CD48, LIPH, SH3BGRL3, SYPL1, PON2, RBMS3, C1R, PPP2CB, PLA2G1B, SSR4, SLC39A1, TSPAN12, RPL39, RPL10A, PRR15L, CUX1, FAT1, TMEM154, ARL2BP, GIMAP4, AKIRIN1, EHD2, PNRC2, NSG1, ETF1, PLXNA1, ICAM1, TLE5, GPRC5A, ST3GAL5, CYRIB, NAP1L1, HS2ST1, ARHGAP29, LIMS1, ERBB3, CD2, RAPH1, RGS1, RPS23, TENT5C, FBL, MTURN, F11R, TSPAN3, CDC42BPB, DR1, CCDC88A, RNASE6, ENPP5, MKNK2, ANKS1A, CLIC5, PTBP3, PPP4R3A, SWT1, ZFP36L1, NECAP2, TNS1, SMAP2, SYNE1, G0S2, SRSF11, FAH, ARC, CD14, IL6ST, MAL2, S100A6, ATP5F1E, NQO2, PBX2, RRBP1, EPAS1, PLAC8, XBP1, SELPLG, LAGE3, ENO1, LYZ, TAGLN2, PRKCB, BIN2, CALHM6, ATP1B1, WWC2, SH3BGRL, HPCAL1, CD24, PLXNB2, MRPL14, AGER, EEF1G, BCL2, SYBU, LITAF, NCOR2, EBPL, ARHGAP44, ARHGEF12, MAGI1, PTH1R, GSPT1, ARPC5, INMT, FRMD4B, CD47, RASSF7, EMILIN2, PTK7, ELF1, ARHGDIB, CFL1, IGFBP5, FKBP5, PLPP2, NR4A3, LLGL2, TMEM128, COL12A1, MBNL3, CDKN2B, NPM1, RPL35A, APOC1, TPM1, MAGI3, FXYD3, CYSTM1, FGD6, PARVA, LTB, TCEAL9, MYO1D, CRYAB, PDGFA, SLC26A2, EHD1, MS4A15, UBE2D3, NEDD4L, KLF5, PTGR1, ASH1L, STK17B, ZNF331, RILPL1, DYNC1I2, GRK3, SSR1, RPS10, AQP4, MGAT4B, IGF1R, ASPH, CRB3, CCN2, SKAP2, CD55, ERAP2, EPSTI1, SKIL, STK4, LAMA5, GRAMD2A, LSR, KANK2, DYNC1LI2, PLEKHA2, MYLIP, SPTSSA, BAG3, IER3, UNC13D, IL2RG, LAT2, ICAM4, BIRC3, PON3, DDX47, STN1, CXCL8, EIF3F, IGSF6, NOX5, TNNC1, ASPSCR1, MT-CYB, WASL, DTD2, SEL1L, ARHGAP5, CRYL1, ANKRD44, RAB2A, SPINT2, SDC1, LGALS1, SORL1, SLIRP, CNN3, MBTPS1, UXS1, NFKBIA, RPL23, PLA2R1, TJP1, COTL1, GPNMB, KPNA3, CAT, KRT19, CD38, ID3, SCNN1G, ACAP2, ELOB, RNASE4, RPL15, LBH, UTRN, EPS8L2, CD82, HOPX, FNBP1L, IL2RB, RAB31, RPSA, CD151, CLEC2B, ZDHHC7, PTPN21, HTATIP2, ANTXR2, SLC35A1, PHLDB2, APOBEC3C, CDH13, FRMD4A, TMEM14A, EPN2, NUPR1, SORBS3, RPL22, ANXA2, AFDN, OAT, NEBL, CLSTN1, SCEL, PSIP1, PLS3, SH3GLB2, RPL27A, PPIC, BTG3, CASP3, LGALS3BP, MYO5B, ATP1A1, RPS17, ITFG1, GNG2, WWC3, PARP1, LTBP3, BCAM, TMEM205, CCBE1, ITGA3, LAMC1, ATP5MG, MOCS2, SBDS, PLEKHA1, FZD8, HCST, DST, ALOX5AP, DLC1, GOLM1, ABHD2, TMEM125, VIM, DDIT4, GPR171, KRT18, FTL, RPL10, MFN1, POLD2, CCDC107, TP53BP2, UBL3, RAB8B, VAMP5, NECTIN2, TMBIM1, CDC42SE1, NDST1, CD53, CNOT6L, FERMT3, SHROOM3, SFTPD, LRIG1, SPARC, ARHGAP35, ATP2C1, CDC42BPG, PALS1, APOBEC3G, DDX21, JPT1, PRR13, JUNB, ABRACL, RAB17, ARPC2, COL4A2, SAMHD1, PYCARD, ANXA5, LAMB2, ZNF385B, SH2D4A, APOE, GSTM5, ZBTB4, RACK1, LIMCH1, MECOM, RPS3A, GCNT2, MAN1A1, NHSL1, JAK1, RPS25, RHOH, TRAF1, NCKAP1, MYO9A, RPS5, RPL11, TSPAN13, EIF3H, NFE2L1, PLLP, GJA1, CISD1, CFD, IFI6, RAP1B, DDX60, REEP3, HEBP1, ROCK1, MICAL2, DPYSL2, PTMA, MRTFB, TNFSF10, GPM6A, FXYD5, ATP5F1A, PSMB10, LMTK2, SCFD1, FAM167A, ST3GAL4, PRKCE, GINM1, DAPK2, LMO4, OTUD7B, SARAF, CARMIL1, TFDP2, TOR1AIP2, HECA, CTTN, TYROBP, KDELR1, SLC1A1, CHCHD10, HTRA1, MYH14, PLXNB1, ZEB2, GSTP1, COL4A5, IGFBP7, DAPK1, VTCN1, ILK, ARHGEF6, PPT1, PDLIM5, CLDN7, NR4A2, CEACAM6, ADGRL2, TIMP3, RASGRP1, SCNN1B, VEGFA, RPL22L1, SEMA3E, TNFAIP3, F3, CAV2, SPTAN1, NFKBIZ, KLRB1, CTSB, SP3, SPCS3, GPD1L, PDHB, GOLGB1, MIF, CCDC50, GYPC, LAMA3, IFNGR2, CTDSPL, FGFBP1, RETREG1, RPL37A, ITGB6, RBM43, TPT1, HES1, ICOSLG, EED, ZBTB16, SELENOI, RBM17, CCND1, PRKCZ, QKI, SLC25A4, TMED7, RPL9, RPS24, OSBPL1A, TMEM191C, EIF3E, TNFAIP8, RPLP2, TMPO, PRSS8, RPL36AL, RBMX, MPEG1, ALDH3B1, GADD45A, RDX, EXPH5, RPS4X, CLCC1, TMX2, ABCD3, DEFB1, RIN2, CADM1, ALDH1A1, HEATR5A, FADS3, TIMP1, FOXA2, DOCK10, BROX, RPL30, EMP2, DCXR, RPL13A, TACC2, CCT6A, PIEZO1, SH3KBP1, ANKRD46, TMEM106C, MGST1, PDCD6IP, HSPG2, MT-CO1, MAP2, EPCAM, LY6E, DAG1, HSPB1, NRDC, ZNF711, CERCAM, JMJD1C, IFFO2, NDNF, ABL2, CD52, ETFB, CAPZA1, GRK5, RASD1, AKR1C1, EID1, EGR1, ANOS1, RPL27, CST6, PCDH20, PABPC1, PCNA, CTSS, KIAA0319L, TMEM43, CCDC6, ARRDC3, SYNPO, RPS16, HSBP1L1, LYN, TM9SF2, OSBPL9, RPL41, CPNE3, HBEGF, PAG1, MYRF, RPL4, ITGA2, PAPSS2, RPL19, ITM2A, SPTBN1, ENPP4, ANKZF1, DHRS3, CCND2, ADD3, PSMC1, TSTD1, ALDH2, RPL5, DEK, BEX3, REL, SLC15A2, FERMT2, UBE2H, TMOD1, LMOD1, CDKN2A, BCAT1, SERPINH1, MBNL2, GPR183, UROD, PRF1, KLC4, S100A14, ATOX1, FYB1, ACSL4, RILPL2, COL4A1, VEPH1, STARD7, PIGK, SS18L2, TSPAN4, CLTB, LAT, SLC2A3, RASSF5, CES1, NPNT, MUC1, LBR, RGS2, TMEM123, GSN, CKAP4, SMIM22, CCN1, PEAK1, PARD6B, CD37, NASP, ITGAV, LUC7L3, RBPMS, N4BP2L1, PDPN, STT3B, RALBP1, LHPP, CD44, ARHGAP15, SCARB2, ANP32B, ZFYVE21, ETNK1, IL7R, CD9, PARP3, EVI2B, FAU, PDE4B, UBL7, GALK1, PTPRC, PEBP4, PHACTR2, MYL9, DEGS1, ZFP36, AQP1, IL1B, HCLS1, ACTR3, TMPRSS2, MNDA, PHLDA1, FTH1, SNX4, CLEC2D, NPC1, DBI, RPL31, KIF5B, CALCOCO1, SYNE2, EFNA1, DSP, LAPTM4A, ARPC4, TMEM245, NEDD9, NABP1, CD2AP, BCL2L11, DUSP1, SEMA3B, TGFB2, CAV1, CD58, GZMB, FHOD1, IVNS1ABP, FBLN5, CHMP4C, SOD2, SLK, IFI30, SPOCK2, PTGR3, DGAT2, BCAP31, TYMP, CCDC69, AIG1, PPP1R15A, ULK2, AMOTL2, PTTG1IP, CXADR, PER3, CPA3, RPL29, SNX10, WWC1, ICOS, MAPKAPK2, RPLP1, CAPN2, STX12, SYTL2, DNAJB6, ZFP36L2, SELENBP1, ATP5IF1, RRAS, PCYOX1, NDRG1, PTGER4, WAS, FNBP1, CP, ANXA3, PLEK, RPL35, SEMA6D, TACSTD2, LRSAM1, SLC40A1, AJUBA, BLVRB, MBIP, NAP1L3, MYO1B, PFDN5, CLTA, PLXNC1, FYCO1, ANKRD29, PFN1, JUP, FHL1, TIMP2, EEF1B2, APP, BEX4, PDZK1IP1, DNM2, YBX1, CKS2, ANKRD12, SGMS2, CDC42SE2, RCSD1, ITGB2, PTPN1, CAVIN2, CCT2, LSP1, PPP2R5A, ELF3, FILIP1, BCL3, EGFR, RPS8, POR, BHLHE40, GMFG, RNPC3, CAPG, CPM, IQGAP2, RBM3, TMBIM6, DHCR24, LIMD2, CD3D

Column: mmc3.xlsx-Type_2_pneumocytes-Gene_ID
Caption: we analyzed 109,584 cells, resolving 13 general cell types (Figures 2A, 2B, and S2A–S2G; **Table S2**)  Table S2. Canonical cell type enrichment gene list: 13 cell type clusters, related to Figure 2
Genes (1254): CTSS, SFTPC, GRB7, IRAG2, CDCP1, COL4A5, STK17B, AKR1B1, DOCK10, SF1, PRKX, DNTTIP2, ALOX5AP, SELENBP1, TAOK3, VEZT, ARSJ, BUB3, C1QA, VEPH1, CDKN1B, SS18L2, BACE2, TCEAL9, RPL23, TNFRSF12A, GPX4, CD83, CTSL, SPTBN1, GIMAP6, MYO5C, ISG15, IL4R, FOSL2, RGS2, QKI, CIB1, ZFP36L2, CCR5, CTSA, ANG, ARPC5, MYH9, P2RY10, CD164L2, SPP2, ADD1, SLPI, CAPZA1, BMP5, FUCA1, SLC25A25, ITGAX, LRRC8C, CDC42SE2, DNAJB1, ZEB2, JUN, KLF6, LMNA, KMT2A, SERPINH1, TOB2, NCKAP1, ABHD2, MTPN, NIPBL, CLDN2, FTH1, CCN1, TOP1, ATP11A, NSD1, FOXA2, SPATA6, ITGA6, FAM107B, STK10, CCND3, SMIM22, PGC, CLIC2, SH2D2A, CD53, NAMPT, TSC22D1, SNRK, CDC42SE1, DHCR24, ATP1B3, FMO2, IFI27, CD4, CDH1, VASP, TLN1, IL7R, H3-3B, BIN2, LAT, CXADR, CYTIP, RHOG, CRLF3, NEO1, SMARCA1, STK17A, MMP7, HVCN1, PRDM1, GSTA3, ARRB2, SLAMF7, CD6, FLNA, RNF145, OLFML3, SRSF7, CD48, CYRIB, MBIP, GPCPD1, ARHGAP35, FTL, RBM3, HNRNPDL, GADD45A, RGCC, EFHD2, WASL, DOCK8, FERMT2, NCF1, WAS, ATP1B1, HNRNPUL1, RASSF5, CNN2, NRP1, CFTR, RPL14, UTRN, SERPINA1, LST1, MAN2B1, MET, TRAF1, ATG3, HCST, ADAMDEC1, CNTRL, CD2, PNPLA8, RPS12, CD27, SSR3, SCP2, ACTB, RAB8B, DDX3X, RALB, SATB1, CNPY3, VTCN1, ST3GAL1, ZNF331, TPM3, ITGB1, WAC, PRKACB, ARHGAP15, SETX, FGR, RPL26, PLXNA2, ACSS2, EIF3K, SDC1, EGFR, KAT6A, CTNND1, RPS21, SLC34A2, ARID5A, EFNA1, MAN1A1, LPCAT1, CCDC167, LAT2, CCL5, FGGY, RASGEF1B, KIAA0040, WFDC2, HNRNPA0, ANTXR2, WLS, LRP11, SERPING1, GAPDH, DMKN, ARHGDIA, TNS1, EVI2A, ZNF148, DUSP6, NFKBIA, TRIB1, PBRM1, PRSS23, PIGR, CAPG, RPL18A, SPINT1, GTF2B, SKAP2, RPS6, ELK4, MTCH1, CAPZB, PTBP3, PCNA, SLC13A2, PNRC1, CCDC88A, WWC1, PON2, SET, AHCYL2, PLPP2, SYTL2, APOC1, CYTH1, GRB2, ARHGEF3, ARHGEF12, EPSTI1, CD52, CCNT1, BLOC1S2, PTPRF, EPB41L4A, TSC22D3, RETREG1, SON, RPLP2, MBNL1, HNRNPC, CP, LMO7, DHRS7, MSMO1, STK38, ANKRD13A, MORF4L2, EVI2B, TBCC, RPS26, CAMK4, TCIRG1, INPP5D, C1R, PSMA7, ICAM2, FAU, TMEM59, TGFB1, F3, MTHFR, CISD1, SLC46A2, SASH3, ZBTB1, SYK, ORAI1, RPL31, MX2, LIMS1, FAM13A, FLII, SPATA13, CCNI, WASF2, ALDH3B1, LSP1, SERPINE2, ATF4, DCXR, TBC1D10C, SLC39A4, CLIC3, ETV3, IGSF6, AKAP1, KRT7, BLVRB, AIF1, NKG7, DSTN, ERBB3, RAC2, NR4A2, APOBEC3C, S100P, PTPN2, OSTM1, EPC1, RCSD1, SRGN, ITGAM, RPL38, RPL6, PDE4B, REST, GOLM1, SHOC2, CALM1, CES1, RNASET2, CFL1, ATP5MG, KRT19, PRDX5, BIRC3, RB1, CADPS2, DNMT1, PIPOX, USP54, MRPL14, OAS2, EMP3, VOPP1, ASAH1, VARS2, KCTD12, HBEGF, EPHX1, HSDL2, SPIDR, IL1R1, GZMB, C3, BAIAP2L1, SCIMP, ARC, SPPL2A, CRIP1, TERF2IP, SHROOM3, LBR, RPS27, FNBP1, RBMS3, ATP2A3, LCP2, SLC50A1, RPSA, FASN, GSTA5, NME7, TRIM2, ARPC3, MOB1A, GIMAP8, PDE4D, SH3YL1, TFPI, OSBPL8, BPTF, BNIP2, MYADM, IL13RA1, RNASE6, TUT7, SKIL, PTK2, LAMP1, GIMAP7, GNLY, HSP90AA1, CCND2, EIF1, NEDD4L, RPL35A, CLNK, RPL36AL, CD68, CPD, TNFAIP8, BRD2, ICOS, KITLG, RMDN3, BAIAP2, RASSF9, HMGN3, SRSF3, COMMD6, FKBP5, XPC, TXNDC17, PPIB, DDT, CLEC2D, EIF4B, EIF4G1, STARD10, ACAP2, CD86, DDX6, REXO2, COBLL1, HEXB, EVL, YWHAE, ARPC4, TAGAP, NT5E, AKAP9, CLDN10, ENTPD3, GPI, RPL27A, CEBPZ, RPS3A, GPRC5A, TPP1, CFH, WWTR1, SPOCK2, PELI1, LPP, FLI1, OTULINL, ANK3, C5AR1, SCGB3A2, TFRC, AHNAK, XRN1, HNRNPM, AKNA, DUSP5, ISCA1, ZBTB21, SLC6A14, CD320, CDC42, ITM2A, ITGB2, CD3E, PARVA, RPA3, PTPRK, RAB25, BHLHE40, SFTA2, MARCKS, DIO1, IL33, SYNE2, STK32A, PRELID1, ENDOD1, SFTPB, MYLK, SBSPON, PDZK1IP1, TMX4, ARL5B, BTG3, NKX2-1, SMCHD1, PTMA, CREM, SLC4A4, GZMK, WNK1, ENO1, SNRPN, PPP1CC, OCLN, CNST, NCF2, RPL10, RPL35, GSTA4, PPDPF, SGMS2, MNDA, KIAA0319L, NPC2, NIN, AQP4, SP3, CD3D, RAB8A, JAK2, DNAJB14, WIPF1, LITAF, BCL2L14, FKBP4, NET1, KLHL8, RAI14, IL2RG, THUMPD1, LSR, SAT1, SLC6A6, SPINT2, PLEKHA2, NCKAP1L, CLDN18, RAB34, DUSP1, RASA2, PRKCH, ITGAL, RPS27A, GLIPR1, SLC2A3, ARHGEF6, BNIP3, ID2, LCP1, FNBP1L, DDX39A, GPR65, PRSS57, TACC2, GPR171, LMO3, NR3C1, RGS10, RNF149, IKZF1, RORA, HSPA5, LAMA5, LPGAT1, PLA2G1B, CD44, ERAP2, GLIPR2, PIK3CD, SERPINA3, KCNA3, PRDX2, TMPO, MICAL2, BCAM, RAPGEF6, AP1S2, ARHGEF1, SPRYD7, IL1B, TBC1D5, SP100, SCNN1A, CAP1, SERPINB1, CBX3, LAP3, CTNNB1, FZD8, OXR1, ZDHHC9, KRTCAP3, OSBPL11, AGR3, LPAR6, SLC22A31, ST8SIA4, SYPL1, CYLD, PSIP1, LY96, LAPTM4A, HPN, S100A6, SH3BGRL, WASHC4, HECA, GPD1L, GPNMB, TJP1, SIK1, ID1, LYZ, KIAA1191, CSGALNACT2, MAGI3, UBA52, TRAF3IP3, AKAP13, ROCK1, LPXN, ASPH, FBL, PGK1, CNN3, YPEL5, NABP1, PARM1, RESF1, NDUFB4, SMNDC1, CGNL1, RNF13, CD151, COL4A6, RMDN2, KMT2C, SORL1, NOP56, LYST, NIBAN1, IFI30, LBH, BST2, FGFR2, IL10RA, SAMHD1, ANXA2, CD3G, PBXIP1, M6PR, ARPC1B, CD82, TPM1, RBPMS, CD28, RASGRP1, NDUFB1, MBP, P3H2, TMEM98, MSL2, NECTIN2, EPHA2, F11R, JAK1, TPT1, ITM2C, FN1, HMGB2, CLDN3, GOLPH3L, MSL3, CNOT6L, SMARCA5, SERPINB9, KMT2E, DNASE2, SRD5A3, GRN, CD37, ITGB6, CPVL, MEF2C, OAZ1, TSPAN1, IL6ST, PRNP, SKAP1, C1QB, BCL11B, LTB, ANXA5, ARF6, LIMD2, CD2AP, NOAZFP, BAG3, CAB39, LAMC2, RPS17, TUBB6, CCDC50, TCEAL4, USP47, ZC3H7A, IQGAP2, QSOX1, MAP7, S100A14, ATP5PF, TSPAN12, SMC1A, ETV5, ARHGAP25, RSRC1, PPIC, IRX3, AGR2, IFT57, RPS15A, GNAI2, PRR15L, LRRFIP1, RASSF1, TRIM22, ARHGAP30, EPB41, RHOH, CD9, TGOLN2, TMEM14B, LYAR, GZMH, HSPB1, AIM2, SOD1, ABI1, CLDN7, PRCP, TOR1AIP1, EMILIN2, OAZ2, REL, CD8A, EPAS1, TMBIM6, UNC13B, PPP1R12A, MFSD2A, TMPRSS2, MUC1, PAG1, GJA1, IL2RB, BIRC2, BCL2A1, PARP8, CDV3, RBM8A, FAM13B, OAT, PTGER4, PREX1, N4BP1, CADM1, CST6, RPL11, ITGA4, WTAP, DDIT4, RPL22, IDI1, SLC39A8, CDKN1A, EMC2, TPI1, RRBP1, CEP85, ARHGDIB, ZNF267, PDIA5, PDLIM1, GALNT1, HOOK1, TENT5C, PTPN13, RBL2, ANKRD44, AADAT, FCMR, FCGRT, PSTPIP1, CXCL17, HMGCS1, GTF2I, EEF1D, SMC5, IVNS1ABP, PIP4K2A, B2M, ATP8A1, BAZ1A, PRKCB, TLR4, LCN2, NPNT, APOBEC3G, STX12, BRI3, CD69, RBPJ, SHISA5, IFITM1, TMEM154, GSTM5, IFI16, ANXA6, ABCD3, SEMA3C, GADD45B, RPL9, S100A13, CD38, G3BP2, EPB41L5, EPCAM, SERINC2, CRIP2, TNFSF13B, ADD3, CCDC82, RAP1B, ELL2, ARHGAP29, FNIP1, GALNT5, AFDN, G0S2, DENND1B, RPL13, ANP32E, SMAP2, UBE2J1, RAB13, TTC39A, SH3BGRL3, TSPYL1, SELPLG, RPL32, SNX10, RARRES1, BCAT1, ATF3, SSR1, ARHGEF38, PNRC2, GPSM3, KLRB1, SPIRE1, AQP1, HIPK3, ITK, CHMP4C, SERPINB6, CD58, EPS8L2, LNPEP, SYTL3, SLC40A1, HEXIM1, PTPN1, BCL2L11, ST3GAL4, TGFBR2, ADGRF5, KCNAB2, UGDH, RABGAP1L, TMEM125, ELAPOR2, KLRD1, GNG2, CREBRF, RPS11, SDC4, SLC28A3, LAPTM5, AGER, TRPV2, SCML4, TOMM7, TXNIP, ACSL3, SOD2, HIF1A, ICAM1, TAF7, RAPGEF1, ARHGAP45, MAPKAPK2, RPS25, EBPL, ZNF385B, TKT, SERF2, RPS20, IRX2, BMP3, CEACAM6, STX11, TST, FCGR2B, IDS, UBD, ATP6V1F, MPZL2, NR4A3, RPL39, ELF1, RGS19, ANXA3, FXYD3, NIBAN2, SP110, SFTPD, OLFML2B, ARPC2, SENP7, CHCHD2, MSANTD3, SARAF, NCF4, FLRT3, MFNG, WARS1, MACF1, SH2D4A, RIPOR2, MAPK6, SPCS3, MTUS1, RNF213, CCN2, UCP2, FCER1G, JUNB, CXCL10, PJA2, APOE, MPEG1, ACSL4, CSNK1G3, ATP2B4, ITGB7, CTSZ, ABLIM1, SNX6, DOCK2, AIG1, CSRP1, NECTIN3, PTPRC, C1S, FOS, KANK2, ERBB2, IDO1, COTL1, ABCA3, TACSTD2, PLAC8, HACD4, DDR1, EED, CALHM6, PPP4R3A, NOP53, MUC20, FGL2, ARFGEF3, P4HB, RPS29, FABP5, DDX46, EMB, SLC44A1, RASSF7, NAAA, MECOM, PYCARD, TSPAN13, ACTR3, ETS1, ELF3, MGST1, CAT, CA8, GALNT3, SYNE1, IGFBP3, CTSB, ATL2, CD55, FOXN2, HES1, ZBTB38, HSBP1L1, SOX4, SAMSN1, PEBP4, BCL2, GIMAP4, AKR1C1, MYOF, CFLAR, MX1, MLPH, ZFP36, SECISBP2L, AGRN, ARHGEF28, HCLS1, DOK2, KRT18, TUBA4A, PRKAB1, PLXDC2, FGD6, IL10RB, PLAAT4, PARD6B, S100A11, TENT5A, RPS16, CDC26, NAP1L1, SRSF5, C5, PFDN5, PIK3R1, EHD2, CFD, MCUB, EGLN3, ADGRE5, ANKRD12, MS4A1, SEMA4D, MBNL3, CLEC2B, PAK2, PSAP, RASSF2, DRAM1, CD8B, OLR1, EPS8, SMAD7, CTTN, CD247, TIGIT, DYNLT2B, NRAS, PRSS8, VIM, NINJ1, EGR1, CMBL, CEP350, RUNX3, CLIC1, MAOA, FAR1, GMFG, FXYD5, AQP3, STEAP4, JUP, FGFR1OP2, RPS24, EMP2, PPT1, NUPR1, GPR183, TANK, EHF, ENPP5, HP, CORO1A, UHMK1, LAMP3, IFI27L2, TTN, ACAA2, PIP, CCND1, ZNF664, NFKBIZ, PLA1A, RPL21, ERO1A, BATF, DR1, ZNF184, CSF1R, STK4, ERRFI1, TACC1, YAP1, RHOBTB3, SDF4, ZNF608, RPL29, PFN1, CSK, CASP3, LGALS1, YWHAB, SUB1, FYB1, MTHFD2, RPL3, SLC25A6, RILPL2, BEX3, HNRNPA2B1, S100A9, TIMP1, TFCP2L1, FILIP1L, KRT8, PLXNC1, ATP1A1, STXBP1, OSTF1, PCBD1, TMEM63B, CEBPD, ICA1, MYO1B, EFR3A, PTTG1IP, CMTM6, ARHGAP5, SUN2, CST7, CCDC69, ECE1, CSRNP1, RASEF, CXCR4, RGS1, GNA13, IL16, S1PR1, DOK4, PPP2R5A, ACTR2, PRR13, TWSG1, APOL2, INSIG1, MAPRE2, MDK, SH2D1A, MYCBP2, LRRK2, ALDH2, CCDC141, NSD3, NTN4, CHL1, PUM2, S100A16, DLC1, MAL2, BTG1, MYO6, CLEC12A, PTPN6, ST3GAL5, GYPC, YBX3, YES1, KLF5, CFB, PIK3AP1, CRB3, RNASE4, ATG12, TSTD1, MS4A7, ADIRF, LYN, AFTPH, ESRP2, PLEKHB2, RHOF, PABPC1, IRF8, S100A4, RPS23, YBX1, STMN1, MALL, PECAM1, LIMCH1, DNAJB4, TSPAN15, DEFB1, MAPRE1, CLDN4, EML4, MARVELD2, LEPROTL1, PEA15, RAB37, OSM, ZC3HAV1, ISG20, TNFRSF1B, ABRACL, ETF1, CEP170, MAT2B, MRAP2, YWHAZ, PKM, ADA, CD84, CTNNA1, MYO1D, PLS3, FERMT3, PRF1, CCSER2, TNFAIP3, LTF, JMJD1C, ITGA2, DPP4, HNRNPR, HCK, BMP1, PFKFB3, ITCH, MIER1, PLEK, TMT1A, CTSH, MYH14, C1QC, RAP1A, DOCK11, ETFB, PPP1R15A, RAB35, ADCY7, RPL19, ARHGEF26, CD36, TYROBP, CNOT12, EPS15, RSL24D1, APP, LPIN1, LIPA, DIAPH1, NR1D2, HHIP, U2AF1, USP36
